Paper: PMC9728921
Gene lists read by software from the paper's tables and supplementary files (Rummagene). Names were converted to human gene symbols, whatever the organism studied; row order is not kept.

Column: pone.0271145.s001.docx-2-Enzymes; pone.0271145.s001.docx-4-Enzyme
Caption: panel of human cells at concentrations up to 57 μM (see S1 Table in **S1 File**)  (DOCX)  Click here for additional data file
Genes (8): DOT1L, NSD3, PRMT1, NSD2, SETDB1, NSD1, SETD7, CARM1
